Paper: PMC10351659
Gene lists read by software from the paper's tables and supplementary files (Rummagene). Names were converted to human gene symbols, whatever the organism studied; row order is not kept.

Column: ACN3-10-1219-s003.docx-0-Gene
Caption: were given a score of 0 (note, this does not preclude their involvement) (Table **S4**)  Table S4. Involvement score data from source literature by genotype. Where full Mercuri scoring (MS) or equivalent qualitative muscle MRI scoring was available within the source literature, all muscles recorded as having an MS ≥ 2 or equivalent were attributed a score of +1, unless they are commented upon as being notably comparatively spared, in which case they were attributed a score of −1. Muscles with MS of 1 were attributed a score of 0, unless they are remarked upon as notably involved or spared compared to other muscles in which case they were scored as +1 or −1 accordingly. Muscles with an MS of 0 were given a score of −1. Where full MS or equivalent was not available, muscles that have been notably mentioned as involved within the source literature were attributed a score of +1; those mentioned as spared or relatively spared were attributed a score of −1; those muscles not explicitly specified as particularly involved or spared were attributed a score of 0 (note this does not preclude their involvement). Where the source literature references that findings are compatible/classical of a specified muscle involvement pattern—those muscles considered to be involved or spared as part of this referenced pattern were attributed scores of +1 or −1 accordingly. Where the source literature states muscle groups (e.g. quadriceps, hamstring muscles) were diffusely involved/spared, the muscles constituting these groups were attributed a score of +1/−1 accordingly. Red boxes represent scores of +1, blue boxes represent scores of −1, white boxes represent scores of 0. Green rows represent cumulative scores for each muscle according to genotype. Rectus femoris (RF), vastus lateralis (VL), vastus intermedius (VI), vastus medialis (VM), sartorius (SR), adductors (Add), gracilis (GR), semimembranosus (SM), semitendinosus (ST), biceps femoris (BF), tibialis anterior (TA), tibialis posterior (TP), extensor digitorum longus (EDL), peroneal (PER), soleus (SOL), medial gastrocnemius (MGN), lateral gastrocnemius (LGN). Green rows highlight cumulative scores for each genotype  Click here for additional data file
Genes (8): TPM3, KBTBD13, KLHL40, TPM2, LMOD3, NEB, TNNT1, ACTA1
